Paper: PMC7423967
Gene lists read by software from the paper's tables and supplementary files (Rummagene). Names were converted to human gene symbols, whatever the organism studied; row order is not kept.

Column: fendo-11-00510.nxml--id
Caption: co-expression genes, suggesting that eight genes were significantly correlated with survival as shown in **Table 1**  Basic information of the eight prognostic genesAtp2c2GPR125GHRCLMNCYTH3PLA2R1RYR2C8orf88
Genes (7): ADGRA3, C8orf88, CLMN, CYTH3, GHR, PLA2R1, RYR2
